Paper: PMC13666357
Source: Rummagene, which extracts columns of genes from supplementary tables. Genes are given as human symbols even where the study used another organism, and not in the table's order.

Column: v1.xml-Table_2-Test_Case
Genes (5): C6 C3 C2 C4A C5
